Paper: PMC9338531 (part 4 of 6)
Source: Rummagene, which extracts columns of genes from supplementary tables. Genes are given as human symbols even where the study used another organism, and not in the table's order.

Column: 13046_2022_2445_MOESM18_ESM.xlsx-AASE_EC109_KD-geneSymbol
Caption: To examine the role of ADAR, we identified AASE in **11**  Additional file 18: Table S11. AASE analysis of ADAR knockdown/knockout/overexpression cancer cell lines
Genes (2053): AAGAB, AARS2, AARSD1, AASDH, AATF, ABCA13, ABCA2, ABCA7, ABCC2, ABCC3, ABCD4, ABCE1, ABCF2, ABTB1, ACACA, ACAD9, ACADVL, ACAP3, ACBD4, ACIN1, ACOX3, ACP2, ACSS2, ACTB, ACTG1, ACTMAP, ACTR3B, ACVR1, ADAM15, ADAM33, ADAMTS5, ADAMTSL4, ADARB1, ADCK1, ADCY7, ADGRA2, ADGRE2, ADGRE5, ADGRG6, ADNP, AFMID, AGAP6, AGMAT, AGO2, AGRN, AHRR, AIRIM, AK2, AKAP8L, AKR1A1, AKT1, ALDH3A2, ALDH7A1, ALG1, ALG3, ALKBH3, ALOX15, ALPI, ALPL, ALPP, ALS2CL, AMBRA1, AMH, AMMECR1L, AMOTL2, AMY2B, AMZ2, ANAPC1, ANAPC7, ANKH, ANKIB1, ANKLE2, ANKRD10, ANKRD11, ANKRD13B, ANKRD13D, ANKRD23, ANKRD54, ANKS6, ANLN, ANP32B, ANXA2, ANXA5, ANXA8, AOC2, AP2A2, AP3D1, AP3M1, AP4B1, AP5Z1, APC, APEH, APEX1, APIP, APLP2, APOO, APPL2, APTX, ARAP1, ARFGAP2, ARFIP1, ARFIP2, ARHGAP11B, ARHGAP17, ARHGAP27, ARHGAP32, ARHGAP4, ARHGAP45, ARHGEF10L, ARHGEF12, ARHGEF16, ARHGEF17, ARHGEF18, ARIH2, ARL16, ARL2BP, ARL6IP4, ARL8A, ARMCX5, ARMH1, ARPC3, ARRDC1, ASB3, ASH1L, ASH2L, ASL, ASNS, ASPG, ASPHD1, ASPSCR1, ASS1, ASXL1, ATG13, ATG2B, ATG4D, ATG7, ATP11A, ATP13A1, ATP13A2, ATP1B3, ATP2A1, ATP2A2, ATP5F1B, ATP5F1D, ATP5MC2, ATP5MC3, ATP5PF, ATP5PO, ATP6V0B, ATPAF2, ATXN2, ATXN2L, AUP1, AVL9, AZI2, B2M, B3GALNT2, B4GALT2, B4GALT5, BAD, BAG1, BAG6, BAHCC1, BAX, BAZ2A, BBS2, BCCIP, BCL2L1, BCL2L12, BCL7B, BCL7C, BDH2, BECN1, BICC1, BIN1, BIRC6, BIVM, BLM, BLTP2, BMP1, BOP1, BORCS8-MEF2B, BPNT2, BRAT1, BRD2, BRD3OS, BSG, BTG3, BTN2A1, C11orf98, C1QTNF12, C1QTNF6, C1orf35, C1orf54, C2CD2L, C2orf68, C4BPB, C4orf36, C8G, C8orf82, CABIN1, CACNA1H, CALR, CALU, CAMK1, CAMK1D, CAMK2G, CAMTA1, CANT1, CAP1, CAPG, CAPN12, CAPN15, CARD10, CARD14, CARD8, CARD9, CARHSP1, CARS2, CATSPER2, CAV1, CBS, CC2D1A, CCDC138, CCDC157, CCDC159, CCDC24, CCDC32, CCDC51, CCDC57, CCDC66, CCDC9, CCHCR1, CCN5, CCNL2, CCT4, CCT5, CD276, CD44, CD46, CD59, CD63, CDC16, CDCA7, CDCA7L, CDCA8, CDH24, CDIPT, CDK12, CDK16, CDK4, CDK5RAP1, CDK5RAP3, CDKAL1, CDKL3, CDKN3, CDNF, CDPF1, CDYL, CEACAM19, CELF1, CELSR3, CEMIP2, CENATAC, CENPI, CENPK, CENPS-CORT, CENPT, CENPX, CEP104, CEP126, CEP131, CEP170, CEP350, CEP55, CEP57, CEP95, CERCAM, CERK, CES3, CFAP119, CFAP44, CHAF1B, CHD4, CHEK2, CHFR, CHPF2, CHPT1, CHTF18, CHTF8, CIAO1, CIAO3, CIAPIN1, CIC, CINP, CIRBP, CIZ1, CKAP5, CKB, CLASRP, CLCC1, CLDN15, CLIC1, CLIP4, CLN6, CLPTM1L, CLSTN1, CLTA, CLTC, CLU, CLUH, CMBL, CMC2, CMIP, CMTM1, CMTR1, CNKSR3, CNN2, CNNM3, CNOT1, CNOT2, CNPY3, CNTLN, CNTNAP3B, CNTRL, COA1, COA4, COL4A4, COL5A1, COL6A1, COL7A1, COL9A3, COLGALT1, COMMD3, COMMD3-BMI1, COMMD4, COMMD6, COMMD9, COPB1, COPB2, COPS5, CORO1B, CORO7-PAM16, COX11, COX4I1, COX5B, CPLANE1, CPNE1, CPNE2, CPNE7, CPS1, CPSF7, CRACDL, CRAT, CREBBP, CREBZF, CREG2, CRELD1, CREM, CRIM1, CRIP1, CROCC, CRTC3, CRY1, CRYBG2, CSGALNACT1, CSGALNACT2, CSNK2A1, CSPG5, CTBP2, CTC1, CTDSP1, CTNNA1, CTNND1, CTNS, CTSB, CTSF, CTSL, CTSV, CTTNBP2NL, CUL2, CUL4A, CUL9, CUX1, CWF19L1, CYB561D2, CYBA, CYC1, CYP2D7, CYP4F12, CYP4F3, DAB2, DAB2IP, DAG1, DAP3, DCBLD2, DCLRE1B, DCTPP1, DCXR, DDB2, DDHD2, DDIT3, DDX1, DDX11, DDX23, DDX39B, DDX3X, DDX5, DDX52, DEAF1, DEDD2, DEK, DENND2B, DENND3, DGKQ, DGKZ, DGUOK, DHFR, DHRS11, DHRS4L2, DHX15, DHX30, DHX35, DHX38, DHX9, DIABLO, DIP2A, DLG5, DMAC2L, DMPK, DMXL2, DNA2, DNAAF3, DNAAF9, DNAH14, DNAH17, DNAJC10, DNAJC17, DNAJC2, DNASE1, DNHD1, DNPH1, DOCK5, DOCK6, DOCK7, DOK1, DOK4, DONSON, DPF1, DPF2, DPH7, DPM1, DPP7, DPP8, DPP9, DPY19L3, DTWD1, DUS3L, DUT, DVL2, DVL3, DYNC1H1, DYNC2I1, DYNC2I2, DYNC2LI1, DYNLL1, DYNLT2B, DYRK1A, DYRK3, DYSF, DZIP1, DZIP3, E2F3, E2F4, E2F8, E4F1, EBP, ECH1, ECHDC2, ECI1, ECT2, EDC3, EEF1A1, EEF1A2, EEF1D, EEF1G, EEF2, EEF2KMT, EFEMP1, EFEMP2, EFHD2, EFL1, EGFL7, EGFL8, EHBP1L1, EHMT1, EIF1, EIF2D, EIF2S3, EIF3CL, EIF3D, EIF3G, EIF4A2, EIF4ENIF1, EIF4G1, ELAC2, ELAPOR2, ELF2, ELMO3, ELMOD3, ELOB, ELOC, ELOVL1, ELP2, ELP5, ELP6, ENDOG, ENDOV, ENGASE, ENO2, ENO3, ENOX1, ENSA, ENTPD6, ENTR1, ENTREP3, EOLA1, EP300, EPB41L1, EPB41L5, EPC2, EPDR1, EPG5, EPHX1, EPS8L2, ERBB2, ERCC1, ERCC6L2, ERGIC3, ERI3, ERICH1, ERLIN1, ERP29, ESAM, ESCO2, ESPN, ESRRA, ETFA, ETHE1, ETV1, EWSR1, EXOC3L4, EXOC7, EXTL3, EZH1, EZH2, FAAP20, FADS1, FADS3, FAF2, FAHD2A, FAM111A, FAM133B, FAM13A, FAM168A, FAM174C, FAM185A, FAM193B, FAM221A, FAM227A, FAM32A, FAM50A, FANCA, FANCG, FANCI, FANK1, FARS2, FARSA, FARSB, FASN, FASTK, FASTKD4, FBF1, FBLIM1, FBLN1, FBRS, FBRSL1, FBXL16, FBXL18, FBXL19, FBXL6, FBXO27, FBXO4, FBXO9, FBXW5, FCGRT, FCHO1, FDFT1, FDPS, FERMT1, FKBP10, FKBP1A, FKBP2, FKRP, FLNA, FLT3LG, FMNL1, FMNL2, FN3K, FNBP4, FNTA, FOCAD, FOLR1, FOXJ3, FOXP4, FOXRED2, FPGS, FRRS1, FSIP1, FST, FSTL3, FSTL4, FTH1, FTSJ1, FUBP1, FUS, FYRD1, G6PD, GABBR1, GABPB2, GABRE, GADD45A, GAK, GALK1, GALK2, GALNT2, GALT, GAMT, GAPDH, GAR1, GARNL3, GARRE1, GATD1, GBA1, GBF1, GCDH, GCFC2, GDA, GDI2, GDPD5, GFPT1, GFUS, GGA1, GGACT, GGT1, GIGYF1, GIGYF2, GIN1, GINS4, GIPC1, GLB1, GLCE, GLE1, GLI1, GLIS3, GLMP, GLOD4, GLP2R, GLS, GLTP, GMCL1, GMEB2, GNGT1, GNL2, GNL3L, GNPTG, GOLGA2, GOLGA3, GON4L, GORAB, GPAA1, GPANK1, GPATCH4, GPATCH8, GPBP1, GPBP1L1, GPHRA, GPI, GPNMB, GPR108, GPR137, GPR156, GPR162, GPR176, GPRC5A, GPRC5C, GPRIN2, GPX8, GRAMD1A, GRAMD4, GRB10, GRIN2D, GRIN3B, GRINA, GRN, GSE1, GSN, GSTM4, GSTP1, GSTT2B, GTF2IRD1, GTPBP1, GTPBP10, GTPBP2, GUK1, GUSB, GXYLT2, H2AZ1, H3-3A, HADH, HAP1, HAUS1, HAUS2, HAX1, HBP1, HCFC1R1, HDAC1, HDAC10, HDAC7, HDGF, HDLBP, HEATR6, HECTD4, HERC4, HGS, HGSNAT, HIBADH, HIP1, HLCS, HMCN2, HMG20B, HMGA1, HMGB3, HMGN1, HMMR, HNRNPA2B1, HNRNPDL, HNRNPF, HNRNPH1, HNRNPL, HNRNPR, HNRNPU, HPCAL1, HR, HRAS, HROB, HSD17B10, HSF4, HSP90B1, HSPA8, HSPB1, HSPBAP1, HSPBP1, HSPE1, HSPE1-MOB4, HSPG2, HUWE1, HYI, HYOU1, IARS1, ICAM3, ICOSLG, IDH1, IDH3B, IDH3G, IDO2, IDUA, IER3, IFFO1, IFI35, IFT122, IFT27, IFT56, IFT81, IFTAP, IGF2BP3, IKBKB, IL15, IL15RA, IL17RC, IL17RE, ILF3, ILK, ILKAP, ILRUN, IMMP1L, INKA1, INO80D, INPP5K, INPPL1, INSIG1, INTS11, INTS15, INTS2, INTS8, IP6K1, IPO7, IPO8, IPO9, IQCK, IQGAP3, IRF1, ISG15, IST1, ISY1, ITGA5, ITGAD, ITGB1, ITGB1BP1, ITPKA, ITPR3, ITPRID2, JHY, JMJD8, JOSD1, JTB, JUP, KANK1, KANK2, KAT2A, KATNA1, KATNBL1, KATNIP, KAZALD1, KCNH4, KCNIP3, KCNN4, KCP, KCTD20, KDELR1, KDM1B, KDM2B, KDM3B, KDM4B, KDM5C, KDM7A, KGD4, KHDC4, KHDRBS1, KIAA1217, KIAA1328, KIF14, KIF15, KIF20A, KIF21B, KIF22, KIF26A, KIFC2, KIFC3, KLC3, KLC4, KLHDC9, KLHL13, KLHL20, KLHL30, KLHL5, KMT2A, KMT2D, KMT5C, KRT15, KYAT1, KYNU, L1CAM, LAMA3, LAMA5, LAPTM4B, LARP7, LCORL, LDAH, LEKR1, LENG8, LEO1, LETMD1, LGALS1, LGALS3, LGALS9, LHPP, LIAS, LINS1, LIPH, LLGL1, LLGL2, LMF1, LMNA, LMNTD2, LMO7, LMX1B, LONP1, LOXL2, LPCAT1, LPIN2, LPP, LRFN4, LRIF1, LRP5, LRPPRC, LRR1, LRRC1, LRRC37B, LRRC45, LRRC59, LRRN2, LSM10, LSM14B, LSM4, LSM8, LTAP1, LTBP1, LTBR, LUC7L, LUC7L2, LUC7L3, LYSET, MACF1, MACROD1, MACROH2A1, MAF1, MAFK, MAGEA3, MAMDC4, MAN1B1, MAN2C1, MANBA, MAOB, MAP1LC3A, MAP2K2, MAP2K7, MAP3K4, MAP4, MAP4K2, MAPK15, MAPK8IP3, MAPKAP1, MAPKAPK2, MAPKBP1, MARK3, MARVELD1, MAST3, MASTL, MATCAP1, MBD3, MBNL1, MBTPS1, MCAM, MCF2L, MCM2, MCM3, MCM4, MCM7, MCRIP2, MCTP2, MDH2, MDN1, ME3, MED12, MED22, MEF2A, MEF2B, MEGF6, MEMO1, MEN1, MEOX1, MESD, METAP2, METTL23, METTL2B, METTL8, MFSD11, MFSD12, MFSD8, MGAT4B, MGMT, MGRN1, MGST3, MICA, MICAL1, MICU2, MIF, MINDY1, MINK1, MITF, MKS1, MLH1, MLLT10, MLXIP, MLXIPL, MMP17, MMP19, MMS19, MORC2, MPHOSPH9, MPPE1, MPV17, MRC2, MRFAP1, MRGBP, MRI1, MROH1, MROH6, MROH7, MRPL11, MRPL2, MRPL21, MRPL22, MRPL24, MRPL3, MRPL33, MRPS16, MRPS21, MRPS27, MRPS6, MRPS7, MSH3, MSH6, MSLN, MST1, MST1R, MSTO1, MTAP, MTCH1, MTCP1, MTERF4, MTF2, MTFR1, MTFR1L, MTG2, MTO1, MTR, MTRES1, MTX1, MUC1, MUC13, MUTYH, MVP, MXD3, MYBBP1A, MYG1, MYH9, MYL6, MYL6B, MYNN, MYO18A, MYPOP, MYRF, MZT1, N4BP2L2, NAA10, NAA25, NABP1, NADK, NAE1, NAGK, NALCN, NAP1L1, NAP1L4, NAPB, NAPRT, NASP, NAT9, NAV2, NBEAL2, NBPF26, NBPF9, NCAPD2, NCAPD3, NCAPG2, NCAPH2, NCKAP5L, NCLN, NCOA1, NCOR2, NDE1, NDOR1, NDST2, NDUFAB1, NDUFAF3, NDUFAF6, NDUFAF7, NDUFB1, NDUFB3, NDUFB4, NDUFB9, NDUFS6, NDUFV1, NEIL2, NEK11, NEK6, NELFCD, NEMP1, NEU1, NEURL4, NFATC2IP, NFATC3, NFKB2, NFRKB, NFXL1, NFYA, NFYC, NIF3L1, NIPA1, NIT1, NIT2, NLRC5, NLRP1, NMD3, NME1, NME3, NME4, NMT2, NOC2L, NOD1, NOL6, NOL7, NOMO2, NONO, NOP56, NOP9, NOXA1, NPC1, NPDC1, NPEPPS, NPHP1, NPHP3, NPIPA1, NPIPA8, NPIPB5, NPTN, NPTX1, NR1H2, NR2C2, NR4A2, NR4A3, NRG4, NRP1, NSMCE2, NSRP1, NSUN4, NSUN5, NT5C2, NTMT1, NUAK2, NUBP2, NUCLEOLIN, NUDT13, NUDT9, NUMA1, NUMB, NUP160, NUP188, NUP205, NUP58, NUP85, NUP88, NUPR1, NXNL2, OAS3, OAZ1, OCIAD1, ODC1, ODF2, OGA, OGFOD2, OGFR, OPN3, OPTN, OR51B5, ORC3, OSBP2, OSBPL11, OSBPL1A, OSBPL3, OSBPL5, OSBPL6, OSBPL7, OSBPL9, OSGEP, OTUB1, OTUD3, OTUD4, OTUD5, OTUD7A, OXNAD1, P3H1, P4HB, P4HTM, PACSIN3, PAFAH1B3, PALS1, PAM16, PAN2, PAQR3, PAQR6, PARK7, PARP3, PARPBP, PAXX, PBDC1, PCGF1, PCID2, PCM1, PCMTD2, PCNP, PCNX2, PCNX4, PCOLCE, PCSK6, PCSK7, PCSK9, PDCD11, PDCD2, PDCD6IP, PDE10A, PDE1A, PDE7A, PDE9A, PDGFA, PDHB, PDHX, PDIA6, PDLIM2, PDLIM7, PDP1, PDPK1, PEAR1, PES1, PEX26, PEX6, PEX7, PFDN5, PFKFB4, PFKL, PFKM, PFN1, PGAP2, PGBD2, PGD, PGGHG, PGK1, PHACTR4, PHF10, PHF12, PHF3, PHF6, PHKG2, PHLDB1, PHRF1, PHYKPL, PIAS4, PICK1, PIDD1, PIEZO1, PIGP, PIGT, PIK3C2B, PIKFYVE, PILRB, PIMREG, PIP4K2B, PIP5KL1, PIR, PISD, PITPNM1, PITPNM2, PIWIL4, PKD1, PKDCC, PKM, PKMYT1, PKN2, PKN3, PLAC8, PLAGL1, PLCB2, PLCD3, PLD2, PLD3, PLEC, PLEKHA1, PLEKHA6, PLEKHH2, PLEKHJ1, PLEKHN1, PLK1, PLOD2, PLOD3, PLS3, PLSCR1, PLSCR3, PLXNA3, PLXNB1, PLXNB2, PLXNB3, PLXND1, PMF1, PMF1-BGLAP, PNN, PNPLA6, POFUT2, POGLUT1, POGZ, POLB, POLE, POLG, POLL, POLR1C, POLR2B, POLR2E, POLR3A, POLR3G, POM121, POMGNT1, POMZP3, PON2, PPA2, PPEF1, PPFIA4, PPHLN1, PPIA, PPIL2, PPIL3, PPOX, PPP1R16A, PPP1R35, PPP1R3E, PPP2R2B, PPP2R2D, PPP4R3B, PPP6R2, PPRC1, PPT2, PPTC7, PQBP1, PRC1, PRDM11, PRDM15, PRDX4, PREPL, PRIM2, PRKAG1, PRKCD, PRKCSH, PRKD3, PRMT2, PRMT3, PRMT5, PRMT7, PRP4K, PRPF8, PRR14, PRR3, PRRC2A, PRRC2C, PRSS21, PSAP, PSG5, PSMB3, PSMD2, PSMD4, PSMD6, PSME2, PTBP1, PTBP2, PTDSS2, PTEN, PTGS2, PTN, PTP4A1, PTPN23, PTPN3, PTPN4, PTPRF, PTPRS, PTRH1, PUM1, PUM2, PWWP2B, PXDN, PXN, PYCR1, QPCTL, QPRT, QSER1, QTGAL, QTRT2, RAB24, RAB26, RAB2B, RAB3GAP1, RAB40C, RAB5B, RABGGTB, RABL6, RACGAP1, RACK1, RAD17, RAD52, RAD54L2, RALGAPB, RALY, RAN, RANBP1, RANGAP1, RAP1GAP2, RAP2C, RASSF7, RAVER1, RBIS, RBM23, RBM39, RBM4, RBM41, RBM6, RBM8A, RBMS2, RBMX, RC3H2, RCC1L, RDH11, RDH13, REC8, RECQL4, REEP4, RELA, RELT, RER1, REX1BD, RFC5, RGL2, RGL3, RGS11, RHBDL1, RHCE, RHOBTB3, RHOD, RIC8A, RIC8B, RIMKLB, RIN1, RNASEH2C, RND3, RNF121, RNF123, RNF126, RNF170, RNF182, RNF207, RNF212, RNF31, RNF34, RNF40, RNF44, ROR2, RPE, RPIA, RPL10, RPL10A, RPL11, RPL13, RPL13A, RPL15, RPL19, RPL22, RPL23, RPL24, RPL27A, RPL3, RPL30, RPL31, RPL32, RPL34, RPL35A, RPL37A, RPL4, RPL5, RPL6, RPL7, RPL7A, RPLP2, RPP40, RPRD2, RPS11, RPS17, RPS19, RPS20, RPS23, RPS25, RPS27, RPS27L, RPS5, RPS6KA1, RPS6KB1, RPS6KB2, RPS9, RPUSD1, RRAGB, RRM2, RSAD1, RSPH3, RSPO3, RSRP1, RTF1, RUFY1, RUNDC3B, RUSC1, RUVBL2, RWDD2A, RWDD2B, RWDD4, RYR2, S100A13, S100A16, S100A6, SACK1H, SARM1, SAT1, SBDS, SBNO2, SC5D, SCAF11, SCAMP3, SCARB1, SCG5, SCHIP1, SCMH1, SCO1, SCRIB, SCRN3, SCYL1, SDF2, SEC13, SEC16A, SEC22B, SECISBP2, SELENOH, SEMA3B, SEMA3F, SENP1, SENP5, SETD2, SETD5, SF3A1, SFI1, SFSWAP, SGK1, SGMS2, SGSM1, SGSM3, SH2B1, SH2D2A, SH3BP2, SH3TC1, SHARPIN, SHC1, SHF, SHLD2, SHMT1, SHMT2, SIGMAR1, SIK1, SIRT6, SIVA1, SKIC3, SKIL, SKP2, SLC10A3, SLC11A2, SLC16A3, SLC16A6, SLC16A9, SLC22A5, SLC23A2, SLC25A19, SLC25A22, SLC25A23, SLC25A26, SLC25A3, SLC25A32, SLC25A34, SLC25A37, SLC25A40, SLC26A11, SLC26A6, SLC27A3, SLC27A4, SLC29A1, SLC29A2, SLC2A11, SLC2A13, SLC2A4RG, SLC2A6, SLC2A8, SLC2A9, SLC33A2, SLC35A2, SLC35E1, SLC35E2B, SLC37A3, SLC37A4, SLC38A1, SLC38A10, SLC38A5, SLC38A7, SLC39A13, SLC41A3, SLC47A2, SLC49A3, SLC4A11, SLC4A2, SLC4A3, SLC50A1, SLC68A1, SLC6A9, SLC71A2, SLC8B1, SLC9A1, SLC9A5, SLCO4A1, SMAD4, SMARCC2, SMC1A, SMC4, SMC5, SMCHD1, SMG5, SMG7, SMIM7, SMNDC1, SMPD1, SMPDL3A, SMURF1, SMYD4, SNAPC4, SNCA, SNED1, SNRNP200, SNRPA, SNRPA1, SNRPC, SNRPE, SNX14, SNX5, SOD1, SON, SORCS2, SP140L, SPAG4, SPAG5, SPART, SPATA20, SPATA33, SPATA6, SPDL1, SPG11, SPIDR, SPIN1, SPINK13, SPINK5, SPINK6, SPNS1, SPOUT1, SPTAN1, SPTBN2, SQSTM1, SRBD1, SREK1, SREK1IP1, SRI, SRPK2, SRRM1, SRRT, SRSF10, SRSF11, SRSF2, SS18, SSBP4, SSR2, SSR4, SSRP1, SSX2IP, ST7L, STAMBP, STAP2, STARD3NL, STAT2, STAT5A, STAT6, STEAP3, STIL, STK25, STRBP, STRIP1, STRIP2, STT3A, STX17, STXBP2, STXBP5, SUGP1, SUN1, SUPT5H, SYCE1L, SYCE2, SYNCRIP, SYNE2, SYNGAP1, SYNRG, SYT12, SZT2, TADA3, TAF1, TAF12, TAF1C, TAF1D, TAF6L, TARBP1, TARBP2, TARDBP, TBC1D16, TBC1D24, TBC1D25, TBCA, TBCE, TBL1XR1, TBX1, TBX3, TCEA2, TCF19, TCF25, TCF3, TCFL5, TCIRG1, TCN2, TCOF1, TDG, TDP1, TECPR2, TEDC1, TELO2, TENT2, TEP1, TEX10, TEX264, TFAP2A, TFDP1, TFE3, TFEB, TFR2, TFRC, TGFB3, TGFBR3L, THOC6, THOP1, THRAP3, THSD8, TIAL1, TIMM17B, TIMM23, TIMM44, TIMM9, TINAGL1, TINF2, TK1, TM4SF1, TMBIM6, TMC5, TMC6, TMCO6, TMED8, TMED9, TMEM123, TMEM127, TMEM131, TMEM138, TMEM141, TMEM147, TMEM14B, TMEM14C, TMEM161B, TMEM184A, TMEM184B, TMEM230, TMEM234, TMEM253, TMEM258, TMEM259, TMEM39A, TMEM40, TMEM52B, TMEM68, TMEM79, TMPRSS3, TMPRSS9, TMTC4, TMUB1, TMUB2, TNFAIP1, TNFAIP2, TNFRSF10B, TNFSF13, TNPO3, TOP6BL, TOPBP1, TOR3A, TOR4A, TP53I13, TP73, TPCN2, TPD52L2, TPGS2, TPI1, TPM1, TPM2, TPM4, TPRA1, TPRKB, TPT1, TRABD, TRAF4, TRAIP, TRAPPC10, TRAPPC14, TRAPPC2, TRAPPC6B, TRAPPC8, TRIM28, TRIM29, TRIM41, TRIM56, TRIO, TRIOBP, TRIP4, TRIP6, TRMT13, TRMU, TROAP, TRPC4AP, TRPM7, TRPT1, TRRAP, TRUB1, TSEN2, TSKS, TSLIG1, TSNAXIP1, TSR2, TSTD2, TTC16, TTC21A, TTC23, TTC3, TTC7A, TTC8, TTC9C, TTF2, TTL, TUBA1B, TUBA1C, TUBGCP2, TUBGCP6, TWF2, TXLNA, TXLNG, TXNDC12, TXNRD2, TYW3, UAP1L1, UBA1, UBA52, UBAP2L, UBE2B, UBE2C, UBE2D3, UBE2F, UBE2G1, UBE2J2, UBE2L3, UBE2S, UBE2V1, UBE3A, UBE3D, UBL5, UBL7, UBP1, UBQLN4, UBXN11, UBXN2A, UEVLD, ULK3, UMAD1, UNC119, UNC13D, UPP1, UQCC1, UQCR11, UQCRC1, UQCRH, URM1, USF1, USH1C, USP25, USP34, USP36, USP37, USP40, USP42, USP9X, UTP14A, UXT, VAC14, VAMP7, VAPB, VARS1, VCP, VDAC1, VDAC2, VEGFB, VKORC1L1, VMA12, VPS11, VPS13A, VPS28, VPS51, VPS52, VPS54, VPS72, VPS8, VPS9D1, VRK2, VWA7, WASHC2C, WBP2, WDFY3, WDR1, WDR11, WDR13, WDR26, WDR27, WDR44, WDR45, WDR6, WDR76, WDR77, WDR81, WDR89, WDR90, WFDC1, WHAMM, WHR1, WHRN, WNK1, WNT10B, WRAP73, WWC1, XPNPEP1, XPO4, XRCC3, XRN1, XRRA1, YAF2, YBX1, YDJC, YIPF3, YIPF6, YJEFN3, YJU2B, YPEL4, YWHAZ, ZBTB25, ZBTB38, ZBTB46, ZBTB7B, ZC3HAV1, ZCCHC10, ZDHHC11, ZDHHC21, ZDHHC7, ZER1, ZFAND2B, ZFP1, ZFYVE21, ZFYVE9, ZHX3, ZMIZ1, ZMIZ2, ZMYM2, ZMYM4, ZMYND19, ZNF142, ZNF146, ZNF148, ZNF177, ZNF182, ZNF2, ZNF20, ZNF226, ZNF239, ZNF254, ZNF263, ZNF266, ZNF276, ZNF33A, ZNF384, ZNF41, ZNF419, ZNF426, ZNF45, ZNF468, ZNF487, ZNF490, ZNF511-PRAP1, ZNF512B, ZNF519, ZNF530, ZNF559, ZNF561, ZNF573, ZNF584, ZNF611, ZNF644, ZNF655, ZNF664, ZNF687, ZNF692, ZNF70, ZNF704, ZNF706, ZNF707, ZNF75D, ZNF772, ZNF79, ZNF823, ZNF83, ZNF839, ZNG1A, ZNG1B, ZNG1E, ZRANB3, ZSCAN21, ZSCAN29, ZSWIM8, ZWINT, ZXDC, ZYG11A, ZYX

Column: 13046_2022_2445_MOESM18_ESM.xlsx-AASE_H1650_KO-GeneID
Caption: To examine the role of ADAR, we identified AASE in **11**  Additional file 18: Table S11. AASE analysis of ADAR knockdown/knockout/overexpression cancer cell lines
Genes (354): ABCC3, ABHD11, ABHD2, ACER3, ACHE, ACOX1, ADCY7, AFMID, AGTPBP1, AHCYL1, AKAP13, AKR1E2, AKTIP, ALS2CL, ANKHD1, ANKRD36B, ANXA2, APLP1, ARHGAP11A, ARHGEF17, ASIC1, ATG13, ATM, ATP6V0D1, AUP1, AURKB, BABAM2, BCAS3, BCAS4, BCL2L12, BIRC5, BMS1, BPHL, BPTF, BRAF, BRD8, BRF1, BUD23, BZW2, CALCOCO1, CAPG, CARD16, CASP3, CCDC138, CCDC90B, CDK10, CDK11A, CDK5RAP3, CHD5, CHKA, CHML, CLK3, COASY, COL5A1, CPAMD8, CPNE1, CREBZF, CSPP1, CTH, CWC25, CYTH1, DAG1, DCP2, DDX23, DDX39A, DDX56, DEF8, DEK, DENND4B, DENND4C, DHRS2, DHX16, DHX38, DMTF1, DNAJB2, DNAJC2, DNAJC7, DXO, DYNC2I1, DZIP1L, E2F7, EIF3I, EIF4G1, EIF4G3, ENC1, EP400, EPB41L1, EPCAM, ERAP1, ERBIN, ERI3, ERMAP, EXOG, EZH2, FAS, FBRSL1, FBXW5, FBXW7, FECH, FGFR2, FHIP2B, FIZ1, FKTN, FLOT1, FMNL1, FNTA, FOSL2, FYN, GABRB3, GAD1, GALNT11, GANC, GAPVD1, GGA3, GK, GLS, GMIP, GPATCH8, GUK1, HACL1, HAUS4, HEXD, HM13, HMGCS1, HP1BP3, HSF4, HUWE1, IARS1, IGF2BP2, IL15RA, IL18, INVS, IRF3, ISCU, IST1, JAG2, JMJD1C, JOSD2, KANSL3, KDM6A, KIAA1671, KIF9, KLC1, KRIT1, LDAF1, LDB1, LRPPRC, LRRC28, LRRC37A3, LRRC37B, LSM14B, LTO1, LUC7L, LUC7L2, MACC1, MADD, MAGI1, MAP3K7CL, MAPK6, MAPK9, MARS1, MBD1, MBNL2, MCOLN3, MECR, MED15, MEIS2, MELK, METTL17, MICAL1, MON1A, MRPS28, MRTFA, MSANTD2, MSI2, MTMR14, MYCBP2, MYO5A, MYO9B, NAA40, NAPB, NAV2, NAV3, NBEAL2, NBPF1, NBPF12, NBPF3, NBPF9, NCKIPSD, NCSTN, NDST1, NDUFAF7, NECAP1, NFAT5, NKTR, NME6, NOD2, NPIPB5, NRG1, NRIP1, NSD2, NSD3, NSMCE2, NT5C2, P4HA2, PANK4, PANX2, PAOX, PARP14, PCNX2, PDCD10, PDPR, PEAK1, PER3, PGGHG, PHC1, PHF10, PHF21A, PHGDH, PHIP, PHRF1, PIH1D1, PKD1L2, PLAU, PLEKHN1, PMF1-BGLAP, POLG, POT1, PPM1K, PPP1R13B, PPP1R13L, PPP2R5E, PRC1, PRKD3, PRKRA, PRPF39, PRR14L, PRSS27, PSD4, PSRC1, PXDC1, QKI, R3HDM2, RACGAP1, RACK1, RBM5, RCC1, REX1BD, RGS14, RHBDF1, RMND1, RNF170, RPAIN, RPL10A, RPP38, RPS9, RSRP1, SECISBP2, SF3B3, SGO1, SH2D3A, SH3GL2, SHC1, SHLD2, SLC22A15, SLC2A4RG, SLC30A6, SLC36A4, SLC38A1, SLC49A3, SLC68A1, SLC9A8, SMARCD1, SMG7, SNRPB, SNX29, SP100, SP2, SPAST, SPATA20, SPDL1, SRPK2, SRSF11, SRSF3, SRSF6, SRSF7, SSR2, STAT1, SUV39H2, SUZ12, TAF1A, TARS1, TARS3, TBC1D23, TBX3, TCEAL1, TDP1, TECPR1, THAP3, THBS3, THSD1, TLE4, TLK1, TM9SF4, TMBIM6, TMCO4, TMEM184A, TMEM214, TMEM42, TMOD1, TMX3, TOR1AIP2, TPM1, TPRA1, TRA2A, TRIO, TRMT13, TROAP, TRPC1, TRPS1, TTC31, UNC13D, USP28, USP35, VCL, WBP1, WHAMM, WWC2, WWP2, XPC, XPO6, XRRA1, YAP1, YARS1, ZBTB35, ZC3H11A, ZCCHC8, ZFX, ZMIZ2, ZMYM1, ZNF107, ZNF195, ZNF202, ZNF250, ZNF320, ZNF449, ZNF544, ZNF562, ZNF606, ZNF608, ZNF695, ZNF713, ZNF805, ZSWIM7

Column: 13046_2022_2445_MOESM18_ESM.xlsx-AASE_H1650_KO-geneSymbol
Caption: To examine the role of ADAR, we identified AASE in **11**  Additional file 18: Table S11. AASE analysis of ADAR knockdown/knockout/overexpression cancer cell lines
Genes (357): ABCC3, ABHD11, ABHD2, ACER3, ACHE, ACOX1, ADCY7, AFMID, AGTPBP1, AHCYL1, AKAP13, AKR1E2, AKTIP, ALS2CL, ANKHD1, ANKRD36B, ANXA2, APLP1, ARHGAP11A, ARHGEF17, ASIC1, ATG13, ATM, ATP6V0D1, AUP1, AURKB, BABAM2, BCAS3, BCAS4, BCL2L12, BIRC5, BMS1, BPHL, BPTF, BRAF, BRD8, BRF1, BUD23, BZW2, CALCOCO1, CAPG, CARD16, CASP3, CCDC138, CCDC90B, CDK10, CDK11A, CDK5RAP3, CHD5, CHKA, CHML, CLK3, COASY, COL5A1, CPAMD8, CPNE1, CREBZF, CSPP1, CTH, CWC25, CYTH1, DAG1, DCP2, DDX23, DDX39A, DDX56, DEF8, DEK, DENND4B, DENND4C, DHRS2, DHX16, DHX38, DMTF1, DNAJB2, DNAJC2, DNAJC7, DXO, DYNC2I1, DZIP1L, E2F7, EIF3I, EIF4G1, EIF4G3, ENC1, EP400, EPB41L1, EPCAM, ERAP1, ERBIN, ERI3, ERMAP, EXOG, EZH2, FAS, FBRSL1, FBXW5, FBXW7, FECH, FGFR2, FHIP2B, FIZ1, FKTN, FLOT1, FMNL1, FNTA, FOSL2, FYN, GABRB3, GAD1, GALNT11, GANC, GAPVD1, GGA3, GK, GLS, GMIP, GPATCH8, GUK1, HACL1, HAUS4, HEXD, HM13, HMGCS1, HP1BP3, HSF4, HUWE1, IARS1, IGF2BP2, IL15RA, IL18, INVS, IRF3, ISCU, IST1, JAG2, JMJD1C, JOSD2, KANSL3, KDM6A, KIAA1671, KIF9, KLC1, KRIT1, LDAF1, LDB1, LRPPRC, LRRC28, LRRC37A3, LRRC37B, LSM14B, LTO1, LUC7L, LUC7L2, MACC1, MADD, MAGI1, MAP3K7CL, MAPK6, MAPK9, MBD1, MBNL2, MCOLN3, MECR, MED15, MEIS2, MELK, METTL17, MICAL1, MON1A, MRPS28, MRTFA, MSANTD2, MSI2, MTMR14, MYCBP2, MYO5A, MYO9B, NAA40, NAPB, NAV2, NAV3, NBEAL2, NBPF1, NBPF12, NBPF3, NBPF9, NCKIPSD, NCSTN, NDST1, NDUFAF7, NECAP1, NFAT5, NKTR, NME6, NOD2, NOX5, NPIPB5, NRG1, NRIP1, NSD2, NSD3, NSMCE2, NT5C2, P4HA2, PANK4, PANX2, PAOX, PARP14, PCNX2, PDCD10, PDPR, PEAK1, PER3, PGGHG, PHC1, PHF10, PHF21A, PHGDH, PHIP, PHRF1, PIH1D1, PKD1L2, PLAU, PLEKHN1, PMF1-BGLAP, PMS2, POLG, POLR2J3, POT1, PPM1K, PPP1R13B, PPP1R13L, PPP2R5E, PRC1, PRKD3, PRKRA, PRPF39, PRR14L, PRRC2B, PRSS27, PSD4, PSRC1, PXDC1, QKI, R3HDM2, RACGAP1, RACK1, RBM5, RCC1, REX1BD, RGS14, RHBDF1, RMND1, RNF170, RPAIN, RPL10A, RPP38, RPS9, RSRP1, SECISBP2, SF3B3, SGO1, SH2D3A, SH3GL2, SHC1, SHLD2, SLC22A15, SLC2A4RG, SLC30A6, SLC36A4, SLC38A1, SLC49A3, SLC68A1, SLC9A8, SMARCD1, SMG7, SNRPB, SNX29, SP100, SP2, SPAST, SPATA20, SPDL1, SRPK2, SRSF11, SRSF3, SRSF6, SRSF7, SSR2, STAT1, SUV39H2, SUZ12, TAF1A, TARS1, TARS3, TBC1D23, TBX3, TCEAL1, TDP1, TECPR1, THAP3, THBS3, THSD1, TLE4, TLK1, TM9SF4, TMBIM6, TMCO4, TMEM184A, TMEM214, TMEM42, TMOD1, TMX3, TOR1AIP2, TPM1, TPRA1, TRA2A, TRIO, TRMT13, TROAP, TRPC1, TRPS1, TTC31, UNC13D, USP28, USP35, VCL, WBP1, WHAMM, WWC2, WWP2, XPC, XPO6, XRRA1, YAP1, YARS1, ZBTB35, ZC3H11A, ZCCHC8, ZFX, ZMIZ2, ZMYM1, ZNF107, ZNF195, ZNF202, ZNF250, ZNF320, ZNF449, ZNF544, ZNF562, ZNF606, ZNF608, ZNF695, ZNF713, ZNF805, ZSWIM7

Column: 13046_2022_2445_MOESM18_ESM.xlsx-AASE_HepG2_KD-GeneID; 13046_2022_2445_MOESM18_ESM.xlsx-AASE_HepG2_KD-geneSymbol
Caption: To examine the role of ADAR, we identified AASE in **11**  Additional file 18: Table S11. AASE analysis of ADAR knockdown/knockout/overexpression cancer cell lines
Genes (77): ABI1, ALKBH2, ANKRD27, ANKZF1, APBB3, APEX1, APOO, ARHGAP17, ARIH2, ASPM, ATF2, ATP2C1, AURKA, BPTF, BRD9, CALCOCO1, CBLL1, CBR4, CCDC66, CCDC77, CEP70, CHCHD7, COP1, DHRS4, DMTF1, DUSP3, EIF3B, ENTREP3, EVI5, F3, FIGNL1, GALT, GAPVD1, GPS1, GTF2H4, HCFC1, HMGXB4, IKBIP, KLHL2, KRABD4, MELK, MINDY1, MORF4L2, MRPL11, MTO1, MYL6B, NBPF9, NPEPPS, NRGN, OSBP2, PAK4, PGAP2, PLAGL1, PPIA, PPP6R3, PRKAB2, RAB5IF, RBFOX2, RBM10, REPS1, RNF111, RNF182, SCFD1, SCYL1, SDR39U1, SGSM2, SLC38A9, SMC6, SPECC1L, STX16, TAF1D, TGFBR2, THRAP3, TMEM126A, TPD52L1, TRA2A, WASF1

Column: 13046_2022_2445_MOESM18_ESM.xlsx-AASE_K562_KD-GeneID; 13046_2022_2445_MOESM18_ESM.xlsx-AASE_K562_KD-geneSymbol
Caption: To examine the role of ADAR, we identified AASE in **11**  Additional file 18: Table S11. AASE analysis of ADAR knockdown/knockout/overexpression cancer cell lines
Genes (103): ACADVL, ACTR3B, ADAMTS1, ADCY7, AFDN, ALDOA, ALG9, ANAPC16, ANKRD11, ANKRD28, ARL16, ARPP19, ATAD2B, ATM, BARD1, BIRC6, BORA, CAP1, CEP295, CRK, DLG1, DPH7, E2F5, EXOC7, FAM222B, FIS1, GALT, GEMIN2, GIGYF2, GSK3B, HACL1, HNRNPH1, IFTAP, IKBKB, JMJD8, JPT2, KCNIP2, KEL, KYAT3, LHX6, LOC102724594, LYRM1, MAEA, MAPK1, MAPKAPK5, MLH3, MOCS2, MPHOSPH9, MUS81, MYO9A, NCOR2, OTUD4, PBX3, PCGF5, PCM1, PISD, PLEKHA4, PPIP5K2, PPP6R3, PTCD2, PTGES3, RAN, RBBP4, RBBP8, RBFOX2, RBM12B, RBM26, RECQL4, RFC2, RICTOR, RMDN1, RPAIN, RPL10A, RPLP0, RPS24, SCAI, SDHAF2, SHARPIN, SLC25A14, SLC25A17, SLC35F6, SLC38A9, SMARCD1, SRRT, ST7, ST7L, SYCP2, TFPI, TM2D3, TMEM128, TMEM260, TNFRSF10B, TNNT1, UBE2L3, UBE2V1, UBN1, UBR1, VPS53, WDR19, XPNPEP1, ZNF561, ZNF808, ZSWIM8
